Paper: PMC6481126
Gene lists read by software from the paper's tables and supplementary files (Rummagene). Names were converted to human gene symbols, whatever the organism studied; row order is not kept.

Column: BMRI2019-2487921.nxml--Gene_symbol
Caption: (b) Escherichia coliCEACAM1IL18RAPLILRA5PFKFB3PSTPIP2SOCS3
Genes (6): CEACAM1 IL18RAP LILRA5 PFKFB3 PSTPIP2 SOCS3
